Paper: PMC11295637
Gene lists read by software from the paper's tables and supplementary files (Rummagene). Names were converted to human gene symbols, whatever the organism studied; row order is not kept.

Column: 12860_2024_515_MOESM2_ESM.xlsx-Sheet1-Supplementary_Dataset_2_Imprinted_genes_and_related_functional_information
Genes (27): CACNA1A CACNA1C CACNA1E CUL7 DNMT1 FGF12 FGF14 GLIS3 GNAS GRID2 IGF2 IRF7 MAGEL2 MCCC1 MOCS1 NDN OPCML PAK1 PAX8 PCK2 PDE6B PRKAG2 RBL2 SGCE SH3BP2 SNRPN TP53

Column: 12860_2024_515_MOESM3_ESM.xlsx-Target_Info-Unnamed_2; 12860_2024_515_MOESM5_ESM.xlsx-Table_S3-Gene-Gene; 12860_2024_515_MOESM8_ESM.xlsx-Cases_VS_Controls-Supplementary_Dataset_8_Different_methylation_gene
Genes (26): CACNA1A CACNA1C CACNA1E CUL7 DNMT1 FGF12 FGF14 GLIS3 GNAS GRID2 IGF2 IRF7 MCCC1 MOCS1 NDN OPCML PAK1 PAX8 PCK2 PDE6B PRKAG2 RBL2 SGCE SH3BP2 SNRPN TP53
